Paper: PMC8261504 (part 96 of 183)
Source: Rummagene, which extracts columns of genes from supplementary tables. Genes are given as human symbols even where the study used another organism, and not in the table's order.

Column: ADVS-8-2101458-s006.xlsx-S_Table_8_1_TCGA-Unnamed_53
Caption: Supporting Table 8.1  Click here for additional data file
Genes (2058): A2M, A4GNT, AADAT, AASS, ABAT, ABCA13, ABCA8, ABCB10, ABCG5, ABCG8, ABHD1, ABHD11, ABHD14B, ABI1, ABL1, ACAA2, ACACB, ACKR1, ACO2, ACOX1, ACOX2, ACSL3, ACSL4, ACTB, ACTC1, ACTG1, ACTN4, ACVR2A, ADAM19, ADAMTS5, ADAMTS9, ADCY2, ADCY4, ADD2, ADGRL3, ADH5, ADIPOQ, ADM, ADORA2A, ADORA2B, ADRB1, ADRB2, ADSL, AFF1, AGO4, AGPAT4, AHCY, AHSA1, AK4, AKR1B1, AKR1C2, AKR1C3, AKR1C4, AKT1, AKT1S1, AKT3, ALAD, ALCAM, ALDH1A1, ALDH1B1, ALDH2, ALDH3A2, ALDH3B2, ALDH6A1, ALDH8A1, ALDOA, ALDOB, ALK, AMBP, AMD1, AMH, ANGPT1, ANGPTL4, ANK2, ANKH, ANKRD1, ANKRD2, ANKRD28, ANKRD35, ANOS1, ANP32E, ANPEP, ANXA1, ANXA2, ANXA4, ANXA8L1, AOC3, AOPEP, AOX1, AP2A1, AP3S1, APAF1, APBA2, APBB1IP, APC2, APCS, APEX1, APOA5, APOC2, APOD, APOE, APOH, AQP3, AQP8, AR, ARAF, ARC, ARCN1, ARF4, ARHGAP18, ARHGAP22, ARHGAP23, ARHGAP25, ARHGAP4, ARHGAP40, ARHGEF10, ARHGEF3, ARHGEF4, ARHGEF7, ARID1B, ARID4A, ARL10, ARL3, ARL4A, ARL4C, ARL5B, ARL6IP5, ARMCX2, ARNT2, ARPC5, ARR3, ARRB1, ARTN, ASB13, ASB2, ASF1B, ASNS, ASPH, ASPSCR1, ASS1, ATF2, ATF3, ATF4, ATF7, ATG4A, ATG9A, ATN1, ATOH1, ATP10B, ATP1A2, ATP1B1, ATP2A1, ATP2B4, ATP5F1A, ATP5MC3, ATP5MG, ATP6V0E1, ATP6V0E2, ATP6V1C2, ATP6V1E1, ATP8A2, ATP8B1, ATR, ATRIP, ATXN1, AURKA, AUTS2, AVL9, AVPR2, AXL, B4GALNT1, B4GALT3, BAD, BAG5, BAIAP2L1, BARD1, BASP1, BATF3, BBOX1, BCHE, BCL2L1, BCL2L11, BCL6, BCL7A, BCS1L, BEX1, BGN, BID, BIK, BLCAP, BLMH, BLOC1S2, BLVRB, BMP1, BNIP3, BNIPL, BOC, BORA, BORCS6, BPIFA2, BPNT2, BRAP, BRCA2, BRCC3, BRF1, BRPF1, BTF3, BTG1, BTG2, BTK, BTRC, BUB1, BUB1B, BUD31, C1R, C1S, C1orf159, C2CD5, C3orf70, C4BPA, C5AR1, C5orf22, C6orf62, CA12, CA14, CA3, CA6, CA8, CABIN1, CACNA1G, CACNA1S, CACNA2D2, CACNB1, CACNB3, CADM4, CADPS2, CALB2, CALHM5, CALM1, CALM2, CALML3, CALML4, CALML5, CALY, CAMK2A, CAMK2G, CAMSAP3, CANX, CAPG, CAPN1, CAPN2, CAPN8, CAPNS1, CAPZB, CARMIL1, CARS1, CASP1, CASP2, CASP7, CASP8, CASP8AP2, CASP9, CAV1, CAV2, CBR1, CBX3, CBX5, CCDC14, CCDC150, CCDC163, CCDC50, CCDC87, CCL15, CCL19, CCL20, CCL23, CCL5, CCL7, CCND1, CCND2, CCNE2, CCNG1, CCNG2, CCNH, CCNJL, CCNL2, CCNT1, CCP110, CCR2, CCR7, CCSER1, CCT2, CCT6A, CCT8, CD14, CD1C, CD226, CD244, CD302, CD36, CD3E, CD46, CD52, CD59, CD7, CD80, CD8A, CD9, CDC20, CDC23, CDC25B, CDC25C, CDC42, CDC42BPA, CDC50B, CDC7, CDCA5, CDCA8, CDH2, CDH20, CDH5, CDK1, CDK12, CDK20, CDK4, CDKL2, CDKN1A, CDKN2A, CDKN2C, CDR2L, CDT1, CDV3, CDX4, CDYL, CEACAM1, CEACAM6, CEBPB, CELF1, CENPA, CENPC, CENPE, CENPF, CEP152, CEP170B, CEP70, CFAP184, CFH, CFLAR, CHAC1, CHD2, CHEK1, CHGB, CHI3L1, CHKA, CHMP1B, CHMP7, CHP2, CHRM2, CHST11, CHST4, CHST7, CHST8, CIDEC, CILP, CISH, CIT, CITED2, CKS1B, CLCF1, CLCN5, CLDN1, CLDN7, CLDN8, CLEC16A, CLEC18A, CLEC2B, CLEC4E, CLIP2, CLNS1A, CLPX, CMSS1, CNDP2, CNGA4, CNKSR2, CNN3, CNOT6, CNP, CNTRL, COCH, COL11A1, COL14A1, COL15A1, COL1A1, COL22A1, COL27A1, COL28A1, COL3A1, COL4A1, COL4A3, COL4A6, COL6A5, COL6A6, COL9A3, COLEC11, COMP, COMT, COPZ2, COQ9, CORO1A, COX4I1, COX8A, CPB2, CPE, CPEB4, CPM, CPNE2, CPPED1, CPSF2, CPSF7, CR2, CREB5, CREBL2, CRHBP, CRISP3, CRISPLD2, CRKL, CRMP1, CS, CSE1L, CSF1, CSK, CSNK1D, CSNK1G1, CSNK2A1, CSNK2B, CSPG4, CSRP1, CSRP2, CSTA, CTBP2, CTDSP2, CTLA4, CTNNA1, CTNNB1, CTNND1, CTSB, CTSC, CTSD, CTSH, CTSK, CTSL, CTSO, CTSZ, CTTN, CUL3, CUX2, CX3CL1, CXCL1, CXCL14, CXCL16, CXCL3, CXCL6, CXCR2, CXCR4, CXCR5, CYB5A, CYBA, CYBB, CYCS, CYP19A1, CYP24A1, CYP26B1, CYP26C1, CYP2A13, CYP3A7, CYP51A1, CYP7A1, CYP8B1, CYTIP, CZIB, DAAM1, DAB2IP, DAO, DAPK1, DAXX, DBNDD2, DBP, DBT, DCAF4, DCAF5, DCP2, DCSTAMP, DCT, DCTN4, DCTN6, DCTPP1, DDA1, DDIT3, DDR1, DDX18, DDX21, DDX23, DDX28, DDX3X, DDX51, DEDD, DEFA6, DEFB103B, DEK, DENND10, DENND2B, DEPDC1B, DESI2, DGAT1, DGCR6, DHH, DHODH, DHRS7, DHX57, DIAPH2, DIDO1, DIP2A, DIRAS2, DLD, DLG3, DLGAP1, DLGAP4, DLGAP5, DLK1, DLL1, DMD, DMRTC2, DNAH8, DNAJA3, DNAJB11, DNAJB6, DNAJB9, DNAJC12, DNAJC3, DNAJC6, DNALI1, DNASE1L1, DNASE2B, DNM1, DNMT3A, DOC2B, DOCK1, DOCK5, DOCK7, DOCK9, DOLK, DOP1A, DOP1B, DPYSL3, DRD1, DRD2, DSCC1, DSP, DSTN, DTL, DUOX2, DUSP19, DUSP2, DUSP3, DUT, DYM, DYNC1H1, DYNC1LI2, DYNLL1, DYRK1A, E2F1, E2F4, EARS2, EBF1, EBNA1BP2, EBP, EDF1, EDN1, EDNRA, EDRF1, EEF2, EFEMP1, EFNA1, EGF, EGFR, EGLN1, EIF2AK4, EIF2S3, EIF3E, EIF4G3, ELAVL2, ELK4, ELN, ELOA, ELOVL1, ELOVL2, ELOVL6, ELOVL7, EMB, EMID1, EMP1, ENC1, ENDOG, ENHO, ENKD1, ENOX2, ENPP5, ENTPD5, ENTREP1, EPCIP, EPHA7, EPOR, EPRS1, EPS8, ERBB3, ERBIN, ERCC2, ERCC5, ERGIC3, ESPN, ESR1, ESRP1, ETFA, ETS1, EVC, EVC2, EXO1, EXOSC3, EXOSC9, EZH1, EZH2, EZR, F2, F2RL1, F2RL2, F5, F8A1, FABP4, FAM107A, FAM117B, FAM13A, FAM149A, FAM234B, FAM25C, FAM89B, FANCD2, FANCF, FAR2, FARP2, FAS, FASLG, FAT3, FAXDC2, FBL, FBLN5, FBN1, FBN2, FBXL14, FBXL18, FBXW11, FBXW12, FCGR1A, FCGR2A, FDFT1, FEN1, FER, FERMT3, FEZ2, FFAR1, FGA, FGD5, FGD6, FGF18, FGF2, FGF5, FGFR3, FGFRL1, FGL2, FHL1, FHL2, FHOD3, FIS1, FKBP4, FKBP8, FLI1, FLNC, FLRT3, FLT4, FMOD, FN1, FNBP1, FOS, FOSB, FOSL1, FOSL2, FOXM1, FOXN2, FOXN3, FOXO1, FOXO3, FPR1, FRAS1, FRG1, FRRS1, FRS3, FTH1, FTO, FUBP1, FUCA2, FUT2, FUT4, FYCO1, FYN, FZD2, FZD7, FZD8, G0S2, G6PC1, G6PD, GAA, GABBR2, GABRA1, GABRR1, GAD2, GADD45A, GADD45B, GADD45G, GAL, GAL3ST1, GALK1, GALNT15, GALNT16, GALNT2, GALNT7, GALNT9, GAPDH, GAPDHS, GARNL3, GAS1, GAS2, GAST, GATA5, GBA2, GBP2, GBP3, GC, GCDH, GCLC, GCNT1, GDPD1, GDPD5, GEM, GFPT1, GGA2, GGH, GHRH, GINS4, GIT1, GJA1, GLA, GLIPR1, GLO1, GLUD1, GLUL, GM2A, GMCL1, GMFB, GNA15, GNAI1, GNAS, GNB3, GNG13, GNG2, GNG3, GNGT2, GNL3L, GNRH1, GOLGA7, GOLGB1, GOT2, GPC1, GPC3, GPC4, GPD1L, GPHN, GPN1, GPR107, GPR17, GPR176, GPR75, GPX3, GPX7, GRAMD1B, GRB14, GRB2, GRB7, GREM2, GRHL1, GRHL2, GRIFIN, GRIN1, GSK3A, GSK3B, GSS, GSTA3, GSTM5, GSTP1, GSTT1, GSX2, GTF2B, GTF2E1, GTF2E2, GTF2I, GTF3A, GTF3C1, GTPBP4, GUCA2A, GUCY1A1, GYG1, GZMB, H1-0, H1-10, H1-2, H2AC19, H2AC20, H2AC25, H2AZ2, H2BC11, H2BC21, H4C11, H4C6, HABP2, HACD4, HAL, HAND1, HAO1, HAS2, HAUS2, HAUS3, HCAR2, HCK, HDAC1, HDAC3, HDAC5, HDAC9, HEATR4, HELT, HERC1, HERPUD1, HES3, HEXA, HGF, HIGD1A, HILPDA, HIPK2, HIVEP1, HIVEP3, HJURP, HLA-A, HLA-C, HLA-DMB, HLA-DPA1, HLA-DQA1, HLA-DQB2, HLA-DRA, HLA-DRB1, HLA-DRB4, HLA-F, HMG20A, HMGA1, HMGB2, HMGCR, HMGCS1, HMGN5, HMOX1, HNRNPA2B1, HNRNPAB, HNRNPC, HNRNPDL, HNRNPK, HNRNPUL1, HOMER3, HOXA10, HOXA4, HPCA, HPSE, HRAS, HRH3, HRK, HS2ST1, HS3ST3B1, HS6ST2, HS6ST3, HSD17B12, HSP90AB1, HSP90B1, HSPA1A, HSPB2, HSPB8, HSPBP1, HSPD1, HSPE1, HTRA1, HTRA3, HUS1, IBTK, ICAM4, ID3, IER2, IFFO1, IFI16, IFI30, IFIT1, IFIT2, IFIT3, IFNA2, IFNA7, IFNAR2, IFNE, IFNLR1, IFRD1, IGF1R, IGF2BP1, IGFBP3, IGFBP4, IKBKB, IKBKG, IL1R2, IL2RG, IL3RA, IL6R, IL6ST, ILF3, ILK, INCENP, ING2, INHBB, INMT, INO80C, INPP1, INPP4B, INPP5K, INPPL1, INTS2, INTS3, IPO5, IQGAP2, IRAG1, IRF3, IRS1, IRS2, ISCA1, ISCU, ISLR, ITGA11, ITGA2B, ITGA5, ITGA9, ITGAL, ITGB1, ITGB2, ITGB3, ITGB3BP, ITGB4, ITGB5, ITGB8, ITGBL1, ITM2A, ITPK1, ITPKA, ITPR1, ITSN1, JAG1, JAG2, JAK2, JAM2, JAM3, JARID2, JCHAIN, JMJD1C, JPH3, JUP, KALRN, KANK2, KAT5, KATNAL1, KCNA7, KCNAB2, KCNC2, KCNJ9, KCNMA1, KCNQ3, KDELR1, KDM2A, KDM4B, KDM6A, KDSR, KIAA1614, KIF20A, KIF20B, KIF23, KIF4B, KIFC1, KIR3DL1, KIR3DL2, KIRREL1, KL, KLF17, KLF4, KLF5, KLHL24, KLRK1, KPNA2, KRAS, KRT17, KRT27, KRT6B, KRT7, KRT8, KRTAP5-9, KRTCAP2, KXD1, LAGE3, LALBA, LAMA3, LAMB1, LAMTOR5, LANCL1, LAPTM5, LARP4B, LCK, LCN2, LCP1, LDHAL6A, LDHB, LDLR, LEFTY2, LETM2, LGALS3, LHX8, LIG1, LIG4, LILRA1, LILRA3, LIN52, LIPC, LIPT2, LLPH, LMBR1, LMNB1, LMO2, LMO4, LOC728392, LOXL1, LPIN1, LPIN2, LPP, LRATD1, LRPAP1, LRPPRC, LSM2, LSM4, LSP1, LTA4H, LYL1, LYN, LYRM4, LYSET, LYZ, MACC1, MACF1, MACROD1, MACROH2A2, MAD2L1, MAGI2, MAL, MAML1, MAML2, MAN1B1, MAN2B1, MAP1B, MAP2K2, MAP2K5, MAP2K6, MAP3K5, MAP3K7, MAP3K8, MAP4K4, MAPK1, MAPK12, MAPK14, MAPK3, MAPK7, MAPK8, MAPK8IP1, MAPK9, MAPKAPK3, MAPT, MARCKS, MARCKSL1, MARK1, MBD2, MBD4, MBOAT7, MBP, MBTPS2, MCAM, MCHR1, MCM10, MCM3, MCM5, MCMBP, MCUB, MDN1, MEF2C, MEF2D, MELK, METTL21A, MFF, MFHAS1, MFN1, MGAT3, MGLL, MGP, MGST1, MIB1, MICB, MICOS10, MID1IP1, MIGA2, MINDY1, MINDY2, MINDY4, MINK1, MINPP1, MITF, MKI67, MKKS, MLF1, MLLT11, MME, MMP11, MMP12, MMP3, MMP8, MMP9, MMUT, MOXD1, MPC2, MPG, MPO, MPZL2, MR1, MRPL14, MRPL20, MRPL9, MRPS27, MSH5, MSI2, MSMB, MSMO1, MSR1, MST1, MSX1, MT-ATP8, MT1G, MT1X, MT2A, MTA2, MTF2, MTMR1, MTMR11, MTMR2, MTOR, MTSS1, MUC1, MUC4, MVB12B, MX1, MYC, MYCBP, MYCBP2, MYCN, MYEF2, MYL10, MYL12A, MYL4, MYLK, MYO5B, MYO5C, MYO6, MYT1L, MZF1, N4BP2L2, NAA50, NACA, NACC1, NAE1, NAP1L3, NAPB, NASP, NBAS, NBN, NCAM1, NCAPG2, NCEH1, NCK1, NCK2, NCKAP1, NCMAP, NCOA1, NCOA2, NCOA4, NCOR1, NCOR2, NDC1, NDC80, NDP, NDRG1, NDST4, NDUFA10, NDUFA6, NDUFB7, NEB, NEBL, NELFB, NELL2, NETO2, NEU1, NEU2, NEU3, NEXN, NF2, NFAT5, NFATC2, NFE2L2, NFIX, NFKB2, NFKBIA, NFKBIB, NFKBIL1, NID1, NIFK, NKTR, NKX2-1, NKX3-2, NLGN4X, NLK, NLRC5, NLRP1, NMBR, NME1, NME1-NME2, NME3, NOAZFP, NOP2, NOTCH2, NOTCH3, NOTUM, NOXA1, NPLOC4, NPM1, NPR1, NPR3, NPY1R, NR1I3, NR2F2, NR4A1, NR4A2, NRAS, NRG2, NRG3, NRIP1, NRK, NRP1, NRXN2, NT5E, NUDCD3, NUDT9, NUFIP1, NUP153, NUP188, NUP43, NUP62, NUP85, OAT, ODC1, OLFML3, OLIG3, OR2C1, OR2T4, OR4M2, OSBPL3, OTUD4, OXCT1, OXER1, OXT, OXTR, P2RX5, P3H4, P4HA1, P4HA2, PABPC1, PAFAH1B1, PAFAH1B2, PAK2, PALM3, PANK3, PAOX, PAPPA, PAPSS2, PARD3, PARL, PARP14, PAX5, PAX8, PBX1, PCBD1, PCBP2, PCDH7, PCDHB7, PCF11, PCGF2, PCK1, PCLAF, PCNA, PCP4L1, PCSK2, PCSK6, PCSK7, PDAP1, PDCD2, PDE1A, PDE3B, PDE4B, PDE4D, PDE6B, PDGFB, PDGFRB, PDIA5, PDPK1, PEG3, PELO, PEX12, PEX14, PEX5, PF4, PFDN4, PFKFB4, PFKM, PFN2, PGAM1, PGM1, PGM3, PHAX, PHB1, PHF1, PHKB, PHLPP1, PHYH, PI16, PI3, PIAS4, PID1, PIK3C3, PIK3CA, PIK3CD, PIK3CG, PIK3R1, PIK3R3, PIK3R4, PIM2, PIMREG, PIP4K2A, PITX2, PKD2, PKDCC, PKLR, PKM, PLA2G1B, PLA2G2F, PLAAT2, PLAGL1, PLAU, PLAUR, PLCB1, PLCB4, PLCG2, PLCH2, PLD3, PLD4, PLET1, PLIN2, PLIN3, PLP2, PLPPR3, PLPPR5, PLSCR1, PLXNA2, PMF1, PMM1, PNLIPRP1, PNMA3, PNMA5, PNOC, PNPLA8, PNRC1, PODXL, POGLUT3, POGZ, POLD1, POLD3, POLE2, POLH, POLR2B, POLR2C, POLR2G, POLR2L, POLR3D, POLR3K, POMGNT1, POU6F1, PPARA, PPAT, PPBP, PPFIA1, PPIC, PPIF, PPM1D, PPOX, PPP1CA, PPP1R15A, PPP1R1B, PPP2CA, PPP2CB, PPP2R1A, PPP2R2A, PPP2R5C, PPP4C, PPP5C, PPWD1, PRC1, PRDM1, PRDX2, PRDX4, PRICKLE1, PRIM2, PRKAB1, PRKAB2, PRKACB, PRKACG, PRKAG1, PRKAR1B, PRKAR2A, PRKAR2B, PRKCA, PRKCB, PRKCH, PRKCZ, PRMT2, PRMT2IP, PRMT3, PRMT7, PRND, PROS1, PRR12, PRRC2A, PRSS53, PSD2, PSEN1, PSEN2, PSMA1, PSMA3, PSMA5, PSMA6, PSMB2, PSMB5, PSMB9, PSMC1, PSMC2, PSMC3, PSMC6, PSMD1, PSMD10, PSMD11, PSMD12, PSMD13, PSMD3, PSMD4, PSMD5, PSMD7, PSMD8, PSMD9, PSME3IP1, PSME4, PSPN, PTBP2, PTCD1, PTGER4, PTGS2, PTH, PTH1R, PTH2, PTK2, PTK2B, PTN, PTPN11, PTPRG, PTPRN, PTPRS, PTRH1, PTTG1, PTX3, PURG, PYCARD, PYCR1, QSOX1, RAB10, RAB13, RAB15, RAB18, RAB24, RAB31, RAB35, RAB3A, RAB40B, RAB9A, RABEP2, RABGAP1, RAC1, RACGAP1, RAD21, RAD23B, RAD51, RAD51B, RAD51D, RAF1, RALGAPA2, RALGDS, RANGAP1, RAP1B, RAPGEF1, RAPGEF2, RARRES1, RASA1, RASA3, RASGRP2, RASSF5, RBBP6, RBL1, RBM25, RBM43, RBM5, RBMY1A1, RBPJ, RBPMS, RBX1, RCAN1, REEP1, RELA, RELN, RERE, RFC2, RFC3, RFC4, RFC5, RFXANK, RGCC, RGN, RGS1, RGS14, RGS19, RGS4, RHBG, RHEB, RHOJ, RHPN2, RIMKLB, RIMS2, RIPK1, RIPK2, RIPOR2, RLN2, RNASE1, RNASE2, RNASE4, RNASE6, RND3, RNF11, RNF113A, RNF125, RNF13, RNF216, RNF4, ROPN1B, ROR2, RPA3, RPA4, RPL10A, RPL11, RPL12, RPL17, RPL19, RPL21, RPL28, RPL36, RPL41, RPL6, RPL7A, RPL9, RPP25, RPP38, RPS15A, RPS17, RPS23, RPS4X, RPS6KA2, RPS6KA3, RPSA, RPUSD1, RPUSD2, RRAD, RRAS, RRM2, RRP9, RSAD2, RTL6, RUNX1T1, RUNX2, RWDD3, RYBP, S100A11, S100A12, S100A6, S1PR1, SACM1L, SAE1, SAR1B, SAXO6, SC5D, SCAMP1, SCAMP3, SCCPDH, SCFD1, SCHIP1, SCLY, SCMH1, SCN3A, SCP2, SCRG1, SCRN1, SDC4, SDF2, SEC22B, SEC23B, SEC31A, SEC61G, SEL1L3, SEMA3C, SEMA3E, SENP6, SEPHS1, SERBP1, SERF2, SERP1, SERPINB2, SERPINC1, SERPINE1, SERPINE2, SERPINF1, SERPING1, SERTAD1, SERTAD2, SETDB1, SF3B1, SFI1, SFN, SFRP2, SFXN1, SGCA, SGK1, SH2B2, SH3BGRL2, SH3BP5, SH3PXD2A, SH3YL1, SHMT1, SHMT2, SIAH2, SIGLEC15, SIPA1, SIRPA, SIRT1, SIX1, SIX6, SKAP2, SKP2, SLC16A2, SLC16A5, SLC16A6, SLC18A1, SLC19A1, SLC1A2, SLC1A5, SLC20A2, SLC25A31, SLC25A4, SLC25A43, SLC27A2, SLC2A12, SLC2A13, SLC2A4, SLC2A9, SLC30A1, SLC31A2, SLC35B1, SLC35D1, SLC35D2, SLC35E3, SLC38A1, SLC40A1, SLC48A1, SLC4A2, SLC4A7, SLC4A8, SLC5A6, SLC5A8, SLC6A12, SLC6A15, SLC6A20, SLC6A8, SLC7A1, SLC7A5, SLC7A7, SLCO4A1, SLIT1, SLITRK1, SMAD3, SMAD7, SMARCA1, SMARCA2, SMARCA4, SMARCAD1, SMC1A, SMIM14, SMIM26, SMS, SMURF1, SNAI1, SNAPIN, SNRNP200, SNRNP27, SNRPA1, SNRPD1, SNRPD3, SNRPN, SNTA1, SNX9, SOBP, SOD3, SON, SORL1, SORT1, SOS1, SOSTDC1, SOX12, SOX9, SP110, SP3, SPAG1, SPAG5, SPAG8, SPANXC, SPARC, SPEF2, SPIN1, SPN, SPOP, SPP1, SPRY2, SPRY4, SPTBN1, SPTLC2, SQLE, SQSTM1, SRCAP, SREBF1, SRGN, SRM, SRP72, SRPRA, SRSF1, SRSF10, SRSF5, SSB, SST, SSX1, ST3GAL3, ST6GAL1, ST6GALNAC2, STAP2, STARD10, STARD7, STAT5B, STAT6, STC1, STEAP3, STK10, STK11, STK24, STMN1, STON1, STX17, STX4, STXBP2, SUB1, SUCLA2, SULT1A4, SULT1B1, SULT2A1, SUPT4H1, SUSD6, SYCP3, SYNGR3, SYNPO2, SYT17, TAAR1, TAAR2, TAF12, TAF9B, TASP1, TBC1D16, TBC1D9, TBCE, TBL1X, TCEAL9, TCF12, TCF3, TCF4, TCFL5, TDG, TDO2, TDRD6, TEAD4, TEDC2, TEF, TENT4B, TES, TESK1, TET1, TET2, TF, TFAM, TFAP4, TFF3, TFPI, TFRC, TGDS, TGFB1, TGFB1I1, TGFB2, TGIF1, THAP12, THBS1, THOP1, THRB, TIA1, TIAL1, TIMELESS, TIMP1, TIMP2, TIMP3, TIPARP, TK1, TKTL1, TLCD4, TLE3, TLR2, TLR7, TLX1, TM7SF3, TMBIM6, TMC8, TMCC1, TMED8, TMEM100, TMEM109, TMEM131L, TMEM138, TMEM141, TMEM179B, TMEM182, TMEM35B, TMEM38A, TMF1, TMOD2, TMSB10, TMSB4X, TMT1A, TMUB1, TNFAIP2, TNFAIP3, TNFRSF11A, TNFRSF12A, TNFRSF13B, TNFRSF21, TNIP1, TNK2, TNNC1, TNNI3, TNS1, TNXB, TOMM20, TOMM40, TOMM70, TOP2A, TOR1AIP1, TOX4, TP53, TP53I3, TPD52, TPD52L1, TPM3, TPM4, TPO, TPT1, TPX2, TRAFD1, TRAM1, TRAPPC4, TRAPPC6A, TRHR, TRIAP1, TRIB1, TRIB3, TRIM14, TRIM2, TRIM67, TRIO, TRNAU1AP, TRPC4AP, TRPV6, TRRAP, TSC2, TSFM, TSPYL5, TSSC4, TST, TTC1, TTC3, TTC7A, TTK, TTLL5, TTN, TUBA3D, TUBA4A, TUBA8, TUBB2A, TUBB3, TXN, TXNIP, TXNL4A, TXNRD1, TYMS, TYRO3, TYRP1, U2AF1, UAP1L1, UBA52, UBC, UBE2C, UBE2D2, UBE2E3, UBE2H, UBE2I, UBE2M, UBE2S, UBXN2B, UGT1A1, UGT2A1, ULK1, UNC5A, UPK1A, UPK3BL1, UPP1, UQCRB, UROC1, USF2, USP15, USP18, USP4, USP8, VAMP5, VAMP7, VAMP8, VARS1, VARS2, VASP, VAT1, VAV1, VAV3, VCAM1, VEGFA, VEGFC, VEGFD, VGLL4, VHL, VIL1, VIM, VPS25, VPS26C, VTI1A, VWA1, VWCE, WASL, WBP4, WDHD1, WDR43, WDR5, WDR77, WFS1, WNK3, WNT10B, WNT4, WNT5A, WNT9A, WSB1, WWC1, WWOX, XAF1, XBP1, XPOT, XYLT1, YBX3, YRDC, YTHDC2, YTHDF2, YWHAB, YWHAE, YWHAH, YWHAZ, YY1AP1, ZBED1, ZBTB47, ZDHHC2, ZEB2, ZFP36, ZNF148, ZNF180, ZNF217, ZNF264, ZNF385A, ZNF397, ZNF417, ZNF517, ZNF597, ZRANB3, ZSCAN5A
